Gene lists read by software from the paper's tables and supplementary files (Rummagene). Names were converted to human gene symbols, whatever the organism studied; row order is not kept.

Genes (2335): NEDD4L PRMT2 IGFBP7 PDLIM5 NSG1 SUGT1 MPP7 SDC4 TMEM132A SH3GLB1 SDC2 IFITM1 CXCL14 ANKH SAPCD2 SYNPO2 RABIF SYN2 ECM1 FMO5 CX3CR1 NFIL3 AURKB C6orf62 LYPD6 HELLS KLHL2 MRAP2 PRTG ITIH5 AGPS BMP2K CPA3 GLIPR2 PKIA CDK16 SGMS2 CA3 SCG5 MRS2 PLPP5 BEND7 RHOU PRAF2 NTN4 MMP9 LOXL4 SYT13 CD99 ACSL4 PLA2G4A RAPGEF2 CD164 SLC25A37 NEURL1B FADS2 ZNF334 KANK4 ZMAT1 GLRX2 MYH11 ARMCX1 SCARA3 HPN MEIS2 ARHGEF6 HNRNPD DIAPH3 CD36 EEF1A1 WDR20 PRC1 TESC LEPROT SLC52A2 CCDC126 CDC25C SLC2A6 TGFA CA2 PXDC1 LRPAP1 DCAF16 RAD51 EPDR1 SLC9A6 PPM1K LRRC70 PDZRN3 ASPN PRRG3 NIBAN1 IMPDH1 JRKL VPS37A ARHGEF40 NUB1 GSN MARCHF8 BMPR1B DIRAS3 BNIP2 DGKI CLTRN LIX1L TROAP KRT14 TIMELESS RBMS3 PTEN POLQ TPR EIF3M MT1X ALDH1A3 SSBP2 RASGEF1A MAFF KRT17 FOXRED2 SULF1 SIK3 MTERF3 WNK1 STAT5B UHRF1 JADE2 TRIM9 PBK PTPN20 EMP1 WNT5A SLC6A4 CNBP ARID5A PROS1 NSD2 KIF18A CDH12 PIP4P2 CAVIN1 HSPA4L NUAK2 FAM3B SETBP1 CTSA SEMA6A MAN1C1 DEPDC1B PNMA8A SMC4 MCAM XDH MRGPRF ZIC2 PIGL TLCD1 WWC1 FAM199X PTGER4 SOCS2 LRIG1 C2 USP53 GJB2 SLC35F3 AUTS2 KRT7 PARD3 CFAP70 MPPED2 GULP1 COL14A1 GCNT2 CEP68 EPB41L4B FMO2 PNRC1 SIX4 TICRR COL10A1 CENPN H2AC17 PIGR CSNK1A1 USP2 CHDH ACTA2 CSRP1 AFP YAP1 S100B MMP7 SPP1 SPART SULF2 TUT4 ALKAL2 SFT2D3 ENOSF1 NEDD1 KLF11 FBLN2 GUCY1A1 GATA6 PPP3CA CDK1 CYP26A1 PTH2R EEF1A2 PKP2 SOCS5 LTBP2 SF1 SERPINH1 ROBO1 NVL SREK1 CTPS1 KIAA1671 DAAM1 LY75-CD302 BICDL1 ITGA2 ZBTB24 SOX8 CLU CXCL12 COPA SCARA5 CELF5 DNAJC1 GREM1 CDC20 WDHD1 ZSCAN18 FAXDC2 PKD2 RAD21 ROBO2 ACACB MSMB POLE2 SEMA5A FLAD1 PDGFA PGP LPCAT1 MRPL42 DIXDC1 CAPN3 THBS2 LLPH COX7A1 PRSS16 PLK2 PADI2 OSR1 FEZ1 KIZ TMT1A FN1 GSTO2 BRINP1 MYLK MOCS1 ADGRB2 UNC5B ZDHHC15 ABI3BP B3GALT5 LARP6 DSCC1 RALGDS HSPB8 PARVA ITM2A ETNK2 BCOR ASXL3 PYCR3 NUDT7 N4BP2L2 GSPT1 E2F2 MYC INSIG1 PAFAH1B3 FRMD4B SAA2-SAA4 INPP1 SEC61A2 SPRY2 BTG3 COL16A1 PAWR PLOD3 SLC25A27 ACADSB TGFBR2 PTPRB LAMTOR3 DSG3 PRKAA1 STAC2 TMEM231 ARHGEF28 PALMD GABRP ANKRD29 RFX2 SGSM1 CHEK1 ROPN1 SMIM11 HLF LAMA1 EYA2 FAR2 HEYL ADAMDEC1 SNX1 BICD1 ZNF395 ZDHHC9 CNTNAP2 PI3 CLMN AURKA TBC1D15 NSUN7 GNG7 NCF2 IQGAP2 HOXA10-HOXA9 CLMP FBXO3 POU2F3 PRR11 STARD10 C2orf68 USP7 F12 ZBTB21 KMT5B TMED6 ZNF638 CDK6 SORL1 SORT1 BEX4 NDUFC2-KCTD14 LONRF1 DENND2B COL6A3 CYLD CXCL10 KANSL1L FDCSP FOSB EIF3A MAML3 IQCN RAB10 STOX2 FRZB PAK2 NMT2 CELF2 RGS11 DNAJB4 SNX2 WDR17 PGCKA1 AMPH NCBP2 HAGHL SPARC GRAMD1C CFAP96 F3 PARP1 NXN CHN1 NUP50 FOXC1 SFRP1 VOPP1 LAMP2 OLFML2B FBXO32 SLC60A1 OSR2 NICOL1 THRB CXCL13 MDFIC ITGA6 BIRC5 ACSL5 CDC25B ARHGEF37 APCDD1 HIVEP3 DSC3 MARCKS COX6C CILP CDC6 PELI1 LMO4 RAD54L NFKBIZ SCGB2A1 FIP1L1 DYNC1I2 GOLGA8A ABCA8 DOCK5 PCLAF MAGOHB KIF14 AKAP19 CHST3 CACNA2D1 MBNL2 SLC26A2 ITGA9 LRP4 SLC26A3 CLDN10 SLC25A36 SREBF1 CELSR3 PCMTD1 CEL SLMAP PPA2 DDX17 TNFRSF19 ABCB1 ATP8A1 PCNX1 IFIT1 GREB1L SYNM DUSP4 ABCC12 KCNJ16 ATP2B1 IRX4 SLC7A5 TMEM64 RECQL4 EPHA4 INHBA KLK8 MIEN1 ZNF750 NAP1L3 CCDC50 FOLR1 PHLPP1 GPR87 LPAR6 ATL3 SCPEP1 CFAP69 RBPMS CDC14B HOXB7 ASPM HS6ST3 PLAGL1 METRNL ETV1 KLHL21 OASL SAMD5 RNF39 PAK3 MCC TPM2 H2AC15 PPP2R2C IL7R NUF2 TMEM70 SRD5A3 KNL1 FGD4 HS3ST4 S100A10 ZNF658 CCDC9B MCTP2 TMX4 KY FBLN1 PARP9 EIF1 MRPL13 SLC27A2 GPSM2 SLC4A7 NEIL3 TMOD2 GLUL KLF5 KBTBD6 UBAP2L EDN1 PALLD UBE2S ZC2HC1A PAK5 HOXA1 KNSTRN ANKRD6 IL1R1 SENP6 HSD17B6 MET PECAM1 C1QTNF5 PCGF5 KLK6 IFI16 PLLP TFR2 NAP1L1 UCHL1 DSTN SMCO4 MEX3A LOX TCF12 EGR1 TACC3 CCNE1 CRAT ATG2B FAS CDKN2A RARB SLC27A6 CCNB1 PIK3R1 FOS AGPAT4 AIF1L FZD3 SGCE RNASE4 WWTR1 LRRC15 KIF15 BTBD3 APOLD1 ARHGAP18 STAT1 CDKN2B FGL2 SBF2 FHOD3 PCDHB7 ROPN1B ALDH7A1 ATAD2 FZD2 TP53AIP1 ST8SIA2 RNF103 TP53TG3B MBLAC2 BRIP1 H2BC12 CTSK CDCA3 PLPP1 CYP39A1 SHCBP1 CAV1 ERCC6L SOX7 HCAR3 WDR86 TSPAN1 DEFB1 GIPC2 CHI3L1 CAVIN2 RHPN1 RGS1 CTHRC1 CIRBP ETV5 TMPRSS2 PRELID2 MAP2 FNDC3A SASH1 RFX6 CENPO ERBB4 SAC3D1 LMNA PLPP4 DOP1A TTLL7 CCNB2 EIF3F BCAT1 F2RL1 GDF15 CRIP1 ZBTB20 CENPM CCDC88A BST2 MMP11 ADAMTS12 TMPRSS3 NEXN TRA2B RHEB MGAT4A RRAGD TES SVIL DCT WFDC2 CD163 F13A1 TLE4 SPATA6L DHCR7 KPNA5 AZIN1 PODXL FGF1 RNASEH2A TDRD6 NUDT1 PRIMA1 SPATA18 CENPE ACOT4 FHL2 PLAG1 PLS3 VWA5A LXN KCNAB1 XYLT1 TDO2 MCM4 NFIA AEBP1 GPRC5B PCDHB16 LRRN1 RBBP6 REPS2 KLF9 CENPF ANGPTL7 KCNJ8 TFAP2C PJVK CDCA8 DSC1 GRAMD2B HILPDA SH3BGRL2 KLF6 OGFRL1 PCDHB4 CDO1 GLRB SOSTDC1 YBX3 KIF11 TRIM22 RGS4 COL27A1 PDE4B MFAP3L AKT3 RNF217 MTFR2 PM20D2 INO80D CX3CL1 RGL1 MPHOSPH9 NEK2 G3BP1 CALML3 UBE2E2 CDH19 AQP4 DYNC2H1 DUSP2 NR4A3 ABCC11 L3MBTL4 CCDC167 RASL12 ABI2 DBN1 PTPRZ1 AKAP13 SLC18B1 SYT1 TOP2A GABARAPL1 HNRNPDL TM7SF2 ELF5 SERP2 NR1D2 PERP PAPOLA NSMCE4A TSPAN2 GBP2 STIL GAS2 KIF4A PCK2 ITCH KLHL24 SLC25A16 METTL26 KISS1R SRSF8 ZWINT B3GALNT1 EFNA5 ATP6V1C1 CD69 COL11A1 COL4A3 AMD1 DPYD COL12A1 ALK SCO2 SKA3 TGFB1I1 SNCA PER3 STC2 DCAF17 MXI1 PPP4R3B IFRD1 OLFM4 DMD SRGAP2C CERS2 H3C6 ZNF548 SLC39A4 WDR1 IFIT3 CASP1 POU2AF1 GSTM1 IGFBP6 AHR SMAD9 HOMER3 MELTF UNC5A DNAJC22 GRIA4 GOLGA8N EDN3 MBP TCF19 EME1 TMEM200A L3MBTL3 SPAG4 ARHGAP20 MAOB DSC2 TTC22 SYNCRIP CHPT1 RAD51AP1 EZH2 TSPAN5 KNTC1 INTS6L PTK6 A2M SLC25A45 EMP2 MYZAP CFLAR HMGB3 PTHLH SOWAHC PBX1 EPRS1 CLEC5A VWDE SACS PRRT2 KIRREL1 TUSC3 ATP11B INSR DUSP1 POU3F3 SNRPA1 SLC12A2 MYO9A CRYAB PCCB SNRNP25 C11orf58 CD109 CCNB1IP1 HOMER2 GAS2L3 GALNT18 CALM3 WASF3 ADGRA3 BACH1 AGBL3 HBA2 FOXP1 PPM1J BASP1 C1GALT1 PABIR1 CCND2 VSIG2 JCHAIN IMMP2L NFIB LMNB1 CDC7 PTPN14 PLEKHM3 ZNF557 CACYBP PPP1R3C ITPR2 HECTD2 MTMR12 RAB11A CDC25A KCTD12 CYP4V2 U2SURP MAMDC2 PPP2R2B IGK TLR2 ANO1 E2F7 MT1H TNFRSF10D UNK MMP12 TUBB PDE9A CNOT6L ROR1 DICER1 FAM171A1 TMEM184A FBN2 ALOX5 MCM8 TK1 PELI2 CRACR2A CCNE2 ABCC3 LARP4B PTN FST TSC22D2 ZNF540 UACA FHL1 BEX5 DONSON EPSTI1 FAM171B PIP MBNL3 TNFSF4 SRSF11 POU6F1 CAST CEMIP DCUN1D5 IRF7 FEN1 ZMYND11 KRT80 PPP1R12B WSB1 NTRK3 NR3C1 HMGB1 TINCR DCAF1 MOB1B CRISPLD1 TYMS PLK1 ZSWIM6 CNN1 GLI3 MIA LOC728392 SMYD1 LMBR1 H2AX TTC23 H4C11 ARID1B ADAMTS5 RCHY1 SERPINB5 SAA2 KLF10 ACER3 PRNP SNED1 COL4A1 PDE8B ARRDC3 SLC44A1 NPY2R TMEM80 COL7A1 IDH2 NPY1R FNDC1 ECE2 SLC6A8 TRIM59 ELMOD2 RFTN1 COG2 BCL11B HGH1 F2RL2 MKI67 STX19 PTCH1 BBOX1 TXNIP VIT CSGALNACT1 KCNK15 STXBP6 AMT LOXL1 CNOT7 MMP13 SYCE1L RBM25 PGAP6 WLS PMM2 BAG5 E2F8 CLIP4 CYYR1 KRT16 ELAC1 SNURF COL15A1 PIAS1 SAMTOR HAS3 FZD7 GGTA1 PPTC7 FAM3C DST C4BPA C10orf90 TAP1 TPD52 GPT2 GSTM2 PLXNA3 SSPN ADGRL3 HOXA5 GSAP ARHGAP36 KIF20A ZNF655 BCAS4 RNFT2 PPP1R14A ZNF521 DDX19B PATL1 SLC19A1 IFI27 RGS2 NDRG2 C1orf116 TCF7L2 KLRC2 RSAD2 S100A2 ZNF662 C11orf96 GAS6 AHRR FERMT1 IFI30 DPYSL2 GPI TBC1D4 GHR NCALD CKAP2L LIMCH1 PAOX CDCA7L ARID2 SORBS1 NID2 CTSC HOXD8 FYB1 KIF2C RFX5 CEBPD YTHDC1 ERO1B RGS16 MFAP2 CLXN FBXO6 EPN3 FUBP1 EGR3 ISM1 SPON1 PARP8 PHLDA1 PRDX4 SIK2 EPHA7 SRSF5 TMEM178A B3GNT5 CBLN2 CHST11 AREG SIX2 SP4 EFEMP1 GNAL PDE5A CXCL9 STK17A TUBB2B SLC44A4 KRT23 SCAF8 PCDH7 PDLIM3 CENPV MAF FBXO9 POSTN HEPH CSN1S1 GUCY1A2 MTERF2 LBH CAPN9 CALD1 GPR34 CLIP1 PTPRK ATP7A ING3 TBX1 NRXN1 ZBTB16 SUB1 C8orf88 ADRB2 ZBTB38 ZNF667 PLEKHB1 AFAP1L2 CD59 RSL24D1 HOXA7 PCDHB6 GOLT1B HEY2 FAM13A USP46 SKP2 NAXE PIP5K1B TTBK2 ST3GAL6 HMGCS2 ANGPTL4 CSRNP1 PAQR4 PPP1R14C IL6R ANXA3 MBOAT2 GRHL1 ADAMTS6 RRAS2 JAZF1 GALNT2 NDC80 CRISPLD2 NRG1 ITGB8 TMEM150C WIPF3 RCSD1 COQ4 PIF1 DTNA GLIPR1 SYNGR3 LGR4 TAF4B KAT2B BTC CD200 SBK1 GTSE1 BPNT2 SESN3 ASF1B PICALM MX2 THSD7B PRKD1 CCL28 IGSF1 UBE2G1 MYL9 VSNL1 WBP2NL MROH1 NAV1 CNTN4 ZBTB44 LAMB3 IL17RD DAB2IP CNTN1 MERTK PLPPR1 CXCL11 RASL10A RPL31 CERS6 ATP10D ECRG4 NFASC EGR2 COL3A1 NFATC1 IFI6 CUX2 BNC1 RACGAP1 NDN LY75 RGN C3 C2CD4A MID1 RHOJ INAFM2 CALU ELOVL6 GGCX RAB26 ALB GJC1 TSPAN6 TMTC1 KMO SCML1 NCAPH TSHZ2 PRTFDC1 TMBIM6 PTX3 ANXA9 H2AC19 ZNF608 KDELR2 LMBRD1 PCM1 MEST SPRY1 SRXN1 XPO7 TNNT1 NFATC2 MORC4 NEDD9 PRKX STIM2 LCN2 SPRED1 PLD1 VPS13A ANLN MACC1 EXT1 LPL ADH5 KRT15 H4C8 CEACAM5 RAP1A ABCA12 MX1 ST8SIA1 SFRP4 PDS5B KLK10 ANXA8L1 IL13RA1 CRIM1 PHLDB2 ZNF677 TTC9C SLC50A1 PRXL2A OAS3 KLHDC1 CDC42SE2 FAM43A TSLP DLGAP5 MBNL1 IQCJ-SCHIP1 FRY CXADR SKAP2 CMTM7 IFNLR1 EFNB3 SCGB1D2 BCL11A PEG3 MFGE8 HOXC10 LRRC45 MYBPC1 SPHKAP GINS1 CAND2 SFRP2 DUSP6 ZNF326 FGD5 USP18 SYNJ2 CORO2A EIF4E3 EPHA2 MCM6 MAML2 HOXA3 SLC35F6 ZC3H12C LTAP1 MTCH2 KCTD21 MLLT11 PRRT3 TEAD4 KRAS SIK1 ABTB3 ZNF22 ST6GALNAC5 BCL2 SPAG16 SLC9A7 COL5A2 MCCC2 PCDHA1 POC1A CSRNP3 ARPC1B TVP23C-CDRT4 TM4SF18 AMOTL1 ATL1 CLK4 ZEB1 ESRP1 HMMR TCEAL7 MB21D2 ANP32E LAMTOR2 PLAAT5 RASSF6 LCA5 RRM2 RNASE1 PDXK NOX4 ZDHHC2 DTL INPP4B NR4A1 FLVCR1 ERICH3 RUNDC3B MAP1B KRT6B TPD52L1 SOX6 TMEM18 GPRASP1 TMEM220 MCM10 CCNF CARD6 H2BC9 UBE2I GPRC5A PLK3 LAMA3 CYP1B1 MPZL3 COL1A2 DOCK8 PRKD3 CEACAM6 RAB27A CENPK ATP13A5 RUFY2 EHF TRNP1 MSI2 TM9SF3 DOK5 GNL3 PPM1A KDSR CLASP2 IBSP NME1 UGT8 LGR6 PPP2R2A CSTA RPL22 KANK1 RIPK4 FASN SOBP IER5L ZDHHC24 SAR1A SLCO3A1 ANKRD36 SEMA6D RERG SAMD4A PDZK1IP1 MYOF USP25 PALM2AKAP2 SLX1A CLDN8 PPARA GASK1B DGAT1 MLLT3 RTN1 SLPI DIRAS2 LHFPL6 VCAN SORD DSG1 CD14 PI15 SMDT1 DPY19L2 EPHB1 CLCA4 COL17A1 KCNJ2 NCBP1 TTK DPP6 XG ARL4C CEP55 SLC5A1 KIT CRYBG3 NTRK2 SPAG5 POLR2L TFAP2B SWAP70 RASAL2 ZNF711 VEGFA MICU3 PDZD2 TAGLN TTC28 PAMR1 ITPR1 SLC6A14 ARL5B BUB1B RNF145 TNFRSF11A CXCL16 MAGI1 MOB3B YIPF6 DIPK2A ZNF559 NAP1L5 TMPO KPNA2 NFATC2IP SIPA1L1 CDCA5 RPS15A ACP1 ID4 ENPEP KMT2A F11R IRS2 CSN3 MIF CREBZF TIPE1 JAG2 PPP2R5E FRMD6 SLC7A6 DEPTOR RBP1 KLK5 LMNB2 RPL35A NCAM1 VANGL1 MME SLAIN1 SKA2 KCNH8 WIF1 RAB7B ZNF367 TSPYL5 SPMIP4 CNTNAP3B SCN2A BCLAF1 PDLIM4 ARMCX4 GPCPD1 HJURP PYCR1 IFNGR1 MYLK4 RSBN1 H3C7 CREB5 CAV2 NDC1 TTC32 FOXN3 PRDM11 NUP88 SORBS2 CAMK2D PIMREG SLC38A10 CAMTA1 GNB1 SCN2B CCDC8 GINS2 FTO MRAS ARMC8 DORIP1 TENT5B SMIM10L2B TM4SF1 DEPDC1 ATF3 TRIM29 LZTFL1 ARMCX5-GPRASP2 RERGL ZNF503 IL27RA ARL8B PTPRD NGFR GSTA1 CITED1 COX17 KLRB1 CNTN3 PLAT CYRIA CCND1 H2AZ2 HOMER1 INTS7 ASAP1 ESPL1 ACVR2A LRRC10B CCDC82 LMF1 TLE2 MGARP ADD3 TF CAB39L FBXL20 SPOCK1 KLF8 LRRC32 LDHB ATL2 DSEL NIPSNAP3B EXO1 SMARCA2 ANKRD35 ZMYM2 MST1R H2AC12 ABHD2 CCDC137 ZNF471 SRPRB NHS DDX39A PCDH17 ERO1A SNX7 FSIP1 NFAT5 COL8A1 TMEM97 TRIM2 LMO2 TEDC2 PNP VPS36 UTRN FAM135A GLG1 PLEKHH2 UGT2B15 CREBRF FAM13B H2AC8 QPRT MFAP5 FAH ADA CD47 KALRN TAOK2 NR3C2 NCAPG LUM FAP UNC5C TP63 FABP4 SH3D19 SIX1 GNL1 BEX2 ACTR3 ACTG2 MAPK13 PDK3 IL33 RBMS2 NCOA7 G6PD IFITM2 H1-2 SIRPA STX12 RNF125 DOP1B RMDN2 HNMT OAS2 EDNRA ARL4A EME2 KCNC4 S100A6 P2RY13 CFAP43 TYRP1 HSPB1 AK5 DCDC2 SH3BP2 CHRD CBX2 CCDC186 PLCB1 ELF3 PMEPA1 TYMP KCNN4 MYBL1 GPR27 NLGN4X ESRRG SH3RF2 MPZL2 GSPT2 ETV6 UBE2E3 SLC13A2 RCAN1 COL1A1 CREBL2 MRPS34 VGLL1 ANKRD22 DENND2C FERMT2 MGP PPP1CB JADE1 ABHD13 BMP5 CCNA2 KNOP1 CFAP91 ISG15 VSTM2A CDC42EP3 OIP5 JAM3 SHROOM3 NINJ2 FUCA2 UGGT1 CPS1 ARHGAP5 PIK3R3 MICAL2 ELAVL2 H4C4 TGFBR3 FABP5 SATB1 NAV2 ZNF239 SRI KLHL29 HACE1 PCDH9 OAS1 PSME4 GPM6B SPOCK3 PLA2R1 CYP7B1 CYP2U1 ARHGAP19 GNAI1 EPHX1 EMC9 JCAD CDKN3 TLR1 MSRA RND1 FANCI ST3GAL1 ERICH1 TBC1D31 TMEM26 TLR3 PPL PTPRE PDE11A RBP7 SERPING1 UBE2T KDELR3 FAT2 AGT SMARCA1 MAPK8 ZBTB4 NID1 OXTR LRCH1 MT1F P3H2 C4orf46 HYLS1 PSMD11 ARNT2 INHBB WNT5B PTCHD1 RNF183 TGFB2 FKBP1B UQCC6 ZFX BOLA2B TRIM14 THY1 TUBB6 DNMT3A CADM1 SMC2 IGF1R TMEM108 SINHCAF SPATA17 HNRNPA0 RGS22 BCL10 CENPL FZD1 SESTD1 GNPTAB CPE ARRDC4 QKI TMEM255A TRPC1 CEP43 ECT2 DOCK4 MAP3K8 GPC4 CKAP2 TSPAN7 CHAC2 MT1M BACH2 BGN RC3H1 ARHGAP26 PAFAH1B1 GALNT6 NDFIP2 KIFC2 POLR3K CAPZA3 IQGAP3 APOC1 SDR42E1 LAGE3 COL5A1 STC1 DKK3 CDKN1C SOX9 PRAME TPX2 OVCA2 GPR137C HOXA2 EVA1C C20orf204 KCNMA1 MUCL1 FGFR2 LAMP5 HYCC1 CDC14A PNPT1 DLL1 KRT5 APCDD1L AOPEP TDRP GNRH1 GRINA SRF BORA CDH13 SELENOI MAD2L1 TCEAL2 CEP85L UBFD1 BBS2 CYP2B6 KIF23 EFNB2 TMEM71 PDPN SHANK2 ARGLU1 ELL2 EMC3 TCP11L2 LAMA4 FABP7 CDK5 KRABD1 RAB40B CDCA2 N4BP2L1 GFUS VEPH1 CXCL5 APLP2 RPL7 TTC6 ORMDL2 VAPA RUNX1T1 CHTF18 RPS27 NKAIN1 TNC ZNF502 BDH2 RNF150 SPIDR GATM SLC2A4RG CCNL1 CCN2 CRY1 GPAT3 H2BC5 MYBL2 SMAD4 UQCC3 BICC1 NOVA1 KCTD9 ADGRF5 NALCN NQO1 LRIG3 MTURN MYADM METRN GAS1 RNF213 COBL MEF2C HMGN4 PRKAR1A SLC16A4 LZTS1 FAT3 ATXN1 GRK3 NASP ANXA1 FRAS1 RIT1 AMOTL2 RADX ZNF300 RND3 SMIM10L2A COMP XKR6 RAD23B PCOLCE PIK3C2G TIPARP CHN2 SLC2A12 CYBRD1 STMN1 SEPTIN10 BHLHE41 KLF4 ADAM28 DCTN5 KCNMB1 RGCC RUSC1 TBC1D8 NUSAP1 PIGK PKP1 ABCF2 MT1E DEPP1 FBXO2 EPC1 DNALI1 PDGFC MAGI2 FOXQ1 LYN GRAMD2A IDO1 ZNF467 CDKL2 RUNX3 GATA2 ZFP36L2 RAMP1 AMIGO2 CNIH4 KCNE4 NEBL PITX1 NMU FAM111B LRP2 MUC15 CLINT1 CACHD1 RPS6KA3 COL4A6 SLC4A2 NR2F2 PRDM5 NFIX HTRA3 PNISR TFF3 RMI2 RCAN3 COA1 FBXW7 MTHFD2L CBX7 IFI44L SPC24 NME4 HES6 BLM HM13 FGF2 RSPO3 C1orf21 HSD17B2 NPAS3 RPS6KA5 MUC7 BOC PLXND1 TMEM213 ZNF33B PLSCR4 FXYD6 PNPLA3 MTCL1 KIF18B SACK1D EGF MMP1 PHYHD1 ARHGAP29 PGR TMEM47 CD55 PDLIM1 PSRC1 IKZF1 TFCP2L1 CENPI OGT MLF1 CHI3L2 PDGFD PLPP3 DRC11 JPT1 DHTKD1 MEGF10 FBXL7 CCN1 SIPA1L2 DBNDD1 LMOD1 GPR19 PDE1C FBN1 FGFBP1 SQLE TCF7L1 GLT8D2 TNFAIP6 NRXN3 CRIPT ERCC1 PIR QSOX1 ME1 ARTN GMPR DYNLRB2 CYP4X1 AZGP1 ANPEP CCDC80 CTTN CLDN1 FYRD1 TFPI2 ZNF493 FBXL6 SEPTIN8 SPC25 PLK4 LTF AXL ALYREF SSR1 IRS1 PLCG2 PLXDC2 SGK1 H2BC12L FCGBP EGFR PTPN21 FAM3D TNRC6B CPEB3 CHL1 ATXN3 SCN3A RPL15 WEE1 COCH PDE10A CHST9 DERL1 TTYH1 ARID5B SCGB2A2 SHISA2 IRX2 KIAA1217 TMEM139 AASS CAPS LAMC2 UBL3 MELK RASSF10 TENM2 CXCL2 CDH3 NAP1L2 MDN1 NAMPT ZFP36 ALDOA EIF5 ABCG2 S100A7 RAD54B DMKN FIGN DCBLD2 PDGFRA RBMS1 BNC2 IFT57 IL4I1 PLEKHS1 SAV1 RFX3 PPP4R4 PGAP1 RCN3 PARPBP RARRES1 NKTR ITGBL1 NUP210 NAB1 TSPAN12 SDK2 ADGRL2 FAT1 PTP4A1 RECK PCDHB14 USP31 LIFR CCL8 FLT1 PPM1L ARRB1 ADAMTS1 TPM1 RNPC3 PPP2CA ETS2 CCN4 ELAVL1 SLC33A2 DPYSL3 HOXA4 POLR2K TANK HNRNPR GEM MCRIP2 FIBIN FBXO45 AGFG1 IL20RA PHF19 RAVER2 KLHL13 KCNE1 UBE2C H2BC11 PDGFRL NCK1 CAMK2N1 TIMP2 EPB41L2 TSHZ1 DPP3 RAB31 TIGD2 NUAK1 SEMA3F RCOR3 CHD9 FOXM1 MCM2 SOD2 RNF180 ANKRD18A GSTP1 ARF3 S100P CMYA5 TDRKH IFFO2 C9orf72 EGFL6 CLDN11 ZNF462 RUMY1 ANTKMT CLGN ABCA5 SELENOP RET MANEAL KLK7 PER2 KIF5C TRIP13 ABCG1 SLC7A3 SPARCL1 AIMP1 CGB7 GALE FEM1B JUN CCT6B JAM2 PPP6C TLE1 PDK4 MSRB3 CEP95 HNRNPU CFL2 LRP8 CDC45 ACCS SCN4B CLSTN2 FAM221A SNAI2 SCD NBPF4 PDZK1 MMP10 PTGS2 TSPYL1 PDGFRB TPPP LGALS8 ZNF578 ADH1B SGO2 EVL CREB3L1 SCGB3A1 CKS2 FAM20C NDFIP1 CDT1 LIN7A TMEM200C ADAMTS9 NRN1 HEPACAM2 NCOA1 DDX5 PROM1 SART1 AUNIP CFB NAV3 RYR3 ADAM12 MTSS1 TSPAN8 CSRP2 IL20 THBS1 CDC42EP5 RNF128 PIK3C3 OPRPN ZMAT3 RIMS3 TMEM237 CDC20B VTCN1 TCN1 BUB1 PNKD TUBG1 PPP3R1 TGM2 SLC28A3 RCBTB2 PRKCA PTTG1 MAOA JMJD1C IL11RA LAMB1 RNF24 CENPU DNA2 GNG12 MALL EOGT FASTKD2 EPS8 ARB2A NME5 IGSF9 GSTM3 IRX1 CFI TSEN15 ERAP1 ELAPOR1 SCD5 CLYBL SOX10 AP2B1 HOXC9 CYBC1 RORA P2RY12 PCDHB5 B4GALT6 RIPOR3 C6orf141 FANCA ARL10 RAI2 IGF2BP2 ORC6 CRACD ENTREP1 TSC22D1 BTG1 LAYN PSENEN TWIST1 TNS1 ECHDC1 PYCARD ITPRIPL1 SCUBE3 ETNK1 LPCAT2 PSMB3 FOXO1 RUBCNL ACOT7 TRABD2B
Column: mmc1.xlsx-GSE54002-DEGs-Gene_symbol

Genes (72): TFAP2C LIFR ACSL4 PTEN GABARAPL1 QSOX1 STC1 NTRK2 CDCA3 ANO1 JUN HILPDA CREB5 PTGS2 PPARA AEBP1 PDGFRA RBMS1 EZH2 PYCR1 HNRNPD CDO1 SLC25A37 IRF7 ZEB1 IDH2 UHRF1 SQLE ATF3 BCAT1 EGFR LAMP2 FABP4 AURKA AXL LOX FBXW7 RND1 HLF EGR1 YAP1 ANGPTL4 KIF20A SATB1 LTF NQO1 PDK4 NR2F2 EMP1 TRIM59 KRAS PIR GDF15 ZFP36 ME1 SNCA SOCS2 COX7A1 SCD CIRBP FBLN1 CRYAB MEF2C PARP9 SCARA5 TF HSPB1 HELLS RRM2 NR4A1 CAV1 AGPS
Column: mmc1.xlsx-commen_genes-commen_genes

Paper: PMC12639381
